Paper: PMC13783243
Source: Rummagene, which extracts columns of genes from supplementary tables. Genes are given as human symbols even where the study used another organism, and not in the table's order.

Column: mmc1.xlsx-Supplemental_Data_S10-gene_symbol
Genes (24): KMT2B, ANG, STX3, DMD, ERCC4, GPR155, NCK1, ZRSR2, CHAF1A, SLC30A6, EEF2KMT, R3HCC1L, TRIB1, WRN, MTG2, ZNF736, PLEKHA4, DNAJA3, EPHX1, MCPH1, TNFRSF10D, UBAC2, JHY, DNAAF2

Column: mmc1.xlsx-Supplemental_Data_S11-gene_symbol
Genes (63): ZNF436, PCBD2, CAP2, NDUFAF7, ANKRD50, TNFSF18, TBXA2R, CYP1B1, GDF15, RNF135, CLEC3B, UVRAG, ISG15, CHAF1A, ADAMTSL4, PLXNA2, PUS7L, AGA, TAMM41, C6orf47, PHLDA2, FKTN, CFAP300, SAXO6, A2M, CREB1, ZKSCAN8, SNX8, ZNF677, VAPB, IGFBP5, STXBP1, NAB1, CRABP1, BMPR1A, TANK, MANEA, SDHA, SLC25A23, NCK1, DLL3, ABCB6, FAIM2, ZNF584, SUCLG2, FHIP2A, CA11, C1QTNF12, ACER3, ARL4C, XXYLT1, SDF2L1, ATAD2B, FAM107B, RUFY1, TNPO2, CHST3, PNMA6A, IL1RAP, ERCC4, ZNF514, CASP6, C1QTNF4

Column: mmc1.xlsx-Supplemental_Data_S12-gene_symbol
Genes (21): KLF6, HDAC4, CES2, PRRX1, TP53BP2, YAE1, HAX1, C3orf18, KBTBD3, ADAT1, ZNF738, ZNF440, KANK2, ERC1, CKLF, HTATSF1, MTFMT, SAV1, DNTTIP1, KCTD10, ZNF75A

Column: mmc1.xlsx-Supplemental_Data_S13-gene_symbol
Genes (71): NKAIN4, ADAM23, DDIT3, POLM, ATG2B, NAB2, RCE1, NGDN, NSUN2, TYMS, TRAPPC14, LGALS9, CEBPG, TRIB3, OLFM3, SHKBP1, RAB32, EIF4EBP1, PNPLA3, ASIC4, COLEC12, PPP1R37, PFKL, S100B, DZIP1L, TNFRSF12A, DNHD1, MCF2L, STOML1, TACC1, BNIP2, HEMK2, BEST1, DISP1, FOLR1, TF, PPP1R15A, PTAR1, DHFR2, SLC35A3, SPACA3, VPS26C, PINLYP, CPAMD8, YIPF6, ZNF436, NCALD, XPOT, NR1D2, N4BP2L1, KCNJ3, SLC38A6, JAG2, HROB, RNF103, ABHD4, HK2, LIPG, MAP6, CRAMP1, CCN1, RFLNB, ADSS2, DDX21, LYPLA1, FKBPL, PODN, AMZ2, ECE1, UBE2G1, GADD45G

Column: mmc1.xlsx-Supplemental_Data_S14-Gene
Genes (60): NGDN, KCTD10, STXBP1, DNAAF2, TNPO2, STX3, DNAJA3, NCK1, ZNF736, NAB2, YIPF6, HTATSF1, UVRAG, C3orf18, TRIB1, HAX1, YAE1, JHY, LYPLA1, GDF15, CAP2, PLEKHA4, C1QTNF12, SAV1, CRABP1, CCN1, TANK, CYP1B1, TRAPPC14, ANG, MCPH1, PTAR1, EPHX1, SPACA3, PODN, KLF6, ADSS2, CFAP300, ADAM23, ACER3, NDUFAF7, ZNF738, PPP1R37, SAXO6, IGFBP5, DLL3, TNFRSF10D, ERCC4, NSUN2, DNTTIP1, ECE1, KBTBD3, SDF2L1, CES2, CHAF1A, R3HCC1L, TYMS, HDAC4, KANK2, TP53BP2
